Paper: PMC3380143
Gene lists read by software from the paper's tables and supplementary files (Rummagene). Names were converted to human gene symbols, whatever the organism studied; row order is not kept.

Column: v1.xml-Table_2-Gene_Symbol
Genes (18): ALOX15 ANKRD30BL BDKRB1 BMP10 C19orf33 CLDN18 DNASE1L3 HAMP HCN4 IRX3 KRT7 LRATD1 MYL2 PITX2 RBP4 SALL1 SYT4 THBS4

Column: v1.xml-Table_5-Nearest_gene
Genes (8): ADPRHL1 ATP23 CPNE5 EMC10 JOSD2 NDRG4 SLC4A1 TBX5
